Paper: PMC8799954
Source: Rummagene, which extracts columns of genes from supplementary tables. Genes are given as human symbols even where the study used another organism, and not in the table's order.

Column: 3369858.f2.docx-0-Hub_genes
Caption: Supplementary Table 1: hub genes in the brown module. Supplementary Table 2: ssGSEA enrichment analysis in E-MTAB-4321. Supplementary Table 3: ssGSEA enrichment analysis in GSE13507. Supplementary Table 4: ssGSEA enrichment analysis in GSE32894. Supplementary Table 5: ssGSEA enrichment analysis in TCGA-BLCA  Click here for additional data file
Genes (111): ANLN, ASF1B, ASPM, AUNIP, AURKA, AURKB, BLM, BUB1, BUB1B, CCNA2, CCNB1, CCNB2, CCNE2, CDC20, CDC25A, CDC25C, CDC45, CDC7, CDCA2, CDCA3, CDCA5, CDCA8, CDKN3, CDT1, CENPA, CENPE, CENPF, CENPL, CENPM, CENPN, CEP55, CHAF1B, CHEK1, CIT, CKAP2L, CSE1L, DLGAP5, DSCC1, DTL, E2F1, E2F2, ESPL1, EXO1, EZH2, FEN1, FIRRM, FOXM1, GINS2, HMGB2, HMMR, HROB, IQGAP3, KIF11, KIF14, KIF15, KIF20A, KIF20B, KIF23, KIF24, KIF2C, KIF4A, MCM10, MCM2, MELK, MKI67, MROH7, MTHFD2, NCAPG, NDC80, NUDT1, NUF2, NUSAP1, OIP5, ORC1, PBK, PCLAF, PIMREG, PKMYT1, PLK4, POC1A, POLQ, PRC1, PRR11, PTTG1, RAD51AP1, RAD54L, RFC4, RNASEH2A, SAPCD2, SGO1, SKA1, SKA3, SPAG5, SPC25, STIL, STMN1, TEDC2, TICRR, TK1, TOP2A, TPX2, TRIP13, TROAP, TTK, TUBA1B, TUBA1C, UBE2C, UBE2T, UCK2, UHRF1, ZWINT
